Paper: PMC7820527 (part 2 of 2)
Source: Rummagene, which extracts columns of genes from supplementary tables. Genes are given as human symbols even where the study used another organism, and not in the table's order.

Column: 12915_2020_947_MOESM6_ESM.xlsx-B_cell_cluster_9-genes
Caption: cells (numerous G2/M associated genes including PCNA, TOP2A, and UBE2C) (Fig. 3c–e, Additional file **6**)  Additional file 6. Differentially expressed genes for B cell clusters (excluded cluster 25)
Genes (22): SESN1, CD37, BTG1, MARCKSL1, SLC26A3, UBD, ITGAE, GNG10, SELL, AIM2, FCRLA, EIF1B, MNDA, PDE4B, HVCN1, EVL, P2RY10, CXCR4, STAP1, ZFP36L1, FOXP1, FCMR

Column: 12915_2020_947_MOESM6_ESM.xlsx-B_cell_cluster_15-genes
Caption: cells (numerous G2/M associated genes including PCNA, TOP2A, and UBE2C) (Fig. 3c–e, Additional file **6**)  Additional file 6. Differentially expressed genes for B cell clusters (excluded cluster 25)
Genes (35): AIM2, ACTG1, MDH2, DBNL, ZBTB20, SELL, SMAGP, HIF1A, S100A6, S100A4, ITGB1, SH3BGRL3, S100A11, STAP1, UBD, GNG10, LTB, SELPLG, BTG1, PLP2, FABP3, GLIPR1, SLC26A3, PDLIM2, HLA-DMA, IFI30, LGALS1, ID3, FCMR, ACTN1, VIM, CXCR4, GNG2, MEF2C, REV1

Column: 12915_2020_947_MOESM6_ESM.xlsx-B_cell_cluster_22-genes
Caption: cells (numerous G2/M associated genes including PCNA, TOP2A, and UBE2C) (Fig. 3c–e, Additional file **6**)  Additional file 6. Differentially expressed genes for B cell clusters (excluded cluster 25)
Genes (74): TBX21, EMP3, SH3BP5, AKT2, PYGM, ARHGAP15, TFEB, ITGB2, TSPAN4, TIFA, PRDX1, ABI3, BHLHE41, IFNGR1, ANKRD2, NUAK2, BLNK, ATP6V1F, PLD4, TBXA2R, CALM2, PLEK, IRF5, PACC1, PKIG, ITM2C, CXXC5, FUT8, UBE2E1, BANK1, POLR2E, BIN1, CYSTM1, SERPINB1, ACADM, PYCARD, TCEA3, AHNAK, BATF, RALGPS2, MMD, SERPINB9, MS4A1, GNGT2, CYBB, STX11, SNRNP200, FGD2, HSF2BP, CCND3, FGL2, PTPRCAP, PXK, DESI1, TK2, CMTM3, TNNI3, CRACR2B, ADORA2A, ARSI, PDCD5, ITGAM, NCOA7, APEX1, APBB1IP, CHID1, BPIFB4, POU2F2, RPS20, CYB561A3, LAPTM5, FYTTD1, NUDT8, POLD1

Column: 12915_2020_947_MOESM6_ESM.xlsx-B_cell_cluster_27-genes
Caption: cells (numerous G2/M associated genes including PCNA, TOP2A, and UBE2C) (Fig. 3c–e, Additional file **6**)  Additional file 6. Differentially expressed genes for B cell clusters (excluded cluster 25)
Genes (243): NME1, GOLT1B, REEP5, FAHD2A, SSR4, SEC31A, MKRN1, CD99, EDEM2, SPCS3, TCEAL9, EAF2, VSIR, SDF4, GPR15, TUT7, PRKCSH, GMPPB, CCL5, SRP19, RABAC1, STX5, JCHAIN, PAXX, GPATCH2, BICDL2, DIPK1A, SND1, GORASP2, ARF4, PSENEN, RNF149, CYTIP, MDH1, CDKN2C, MAN1A1, DDRGK1, SEC61A1, ERGIC3, SMCHD1, P4HB, FAM117A, PRDX4, H1-3, RRM2, H1-2, TRAM1, ARL4C, CCR10, SEC63, DNAJC25, TNFRSF13B, SLC23A1, S100A10, ERP29, YIF1A, HDLBP, VPS37B, TMEM14A, TMBIM6, ERLEC1, BCAP29, TMED7, SRM, GPATCH11, IFI6, PDIA3, IRF4, CDK2AP2, SDF2L1, PLEKHA8, STT3A, SEC61B, TMEM41B, DHRS3, EMC9, SS18L2, PLPP5, MOGS, ARFGAP3, DDOST, FAM219A, TUBB4A, GMPPA, MAPK6, VDAC3, SRPRB, NANS, GBP5, DERL2, SRP14, UBA5, TMEM263, ASPH, SEL1L, PREB, PRR5, HYOU1, NCF1, GALE, POU2AF1, SEC22B, EI24, EIF5, GOLGB1, SSR2, LMAN2, REEP3, DPP4, UFM1, SERP1, SNRPN, AGA, ZNF706, RRBP1, SEC24A, YIPF3, DUSP5, CREB3, ERP44, TMED10, SYS1, HSP90B1, ELL2, TBL2, ERGIC2, BNIP3L, XBP1, MLLT3, TSPAN13, GRID2IP, CREB3L2, TMED9, HM13, STMN1, MESD, PPIB, NUDT4, STRADB, SSR1, CALR, RPN1, BET1, SSR3, MAP4K4, SAR1A, FKBP11, CDCA3, CHPF2, RPN2, NTAN1, PTPA, TPST2, SELPLG, BRI3BP, H2AZ1, H2AX, CASP8, TMEM165, FKBP2, SPCS2, TMCO1, DNAJB9, SRPRA, SEC11C, RNF5, UBXN4, MT-CO2, OGFR, OSTC, AQP3, PDIA5, YARS1, PPP3CC, ALG5, SURF4, MGAT1, LMAN1, REXO2, DNAJC3, EDEM3, CRELD2, MANF, ELK3, SEC23B, PDIA6, HERPUD1, MFSD11, KDELR1, PRDX2, LAPTM4A, AUP1, UBE2J1, SPCS1, TMED2, SETDB2, TRABD, ITGA4, TXNDC5, KRTCAP2, NGLY1, REEP4, CRYBB1, CKAP4, SELENOS, PDIA4, DAD1, CANX, MAGT1, EIF2D, SPG21, ANXA2, PDXDC1, BET1L, GINM1, TIMM23, TOP1, PRDM1, SLC35C1, GMDS, TENT5C, TMEM208, COPE, SEC61G, SLC66A3, DERL1, PRKD2, GPX7, ITM2B, YIPF2, ARFIP2, B4GALT3, SYPL1, TMEM59, MTDH, MLEC, SLC30A7, USO1, PIM1, ALG12, EHBP1, BLVRB, MAN2A1

Column: 12915_2020_947_MOESM6_ESM.xlsx-B_cell_cluster_30-genes
Caption: cells (numerous G2/M associated genes including PCNA, TOP2A, and UBE2C) (Fig. 3c–e, Additional file **6**)  Additional file 6. Differentially expressed genes for B cell clusters (excluded cluster 25)
Genes (201): RHNO1, IDI1, H1-3, DBNL, DNMT1, MCM4, ANP32E, NCAPG, H2AX, KIF18B, REEP4, ARL6IP1, CDC20, SMC4, NCAPG2, TPI1, MTFR2, TLX2, MXD3, BIRC5, ZWINT, STMN1, KIF11, GINS2, SYNE2, FDPS, ASPM, TYMS, SKA3, NUCKS1, DCAKD, CDCA8, BRCA2, KIF4A, MIS18BP1, ASF1B, WRAP73, MCM6, CCNE2, CKAP2L, DEGS2, E2F2, KNSTRN, CDCA3, NCAPH2, NCAPD2, HAUS5, TUBB4A, UBE2S, CCDC34, CDCA7, UBE2E3, NRM, UCP2, NEK2, ID3, TKT, SSNA1, CORT, NDC80, KIF2A, WEE1, S100A5, USP1, MACROH2A1, DEK, CCNB2, CD86, NCAPD3, SMC3, FBXO5, CCSAP, CENPP, GPSM2, UBE2T, SSBP2, RPA2, SGO1, CKAP5, EXO1, JPT1, ORC1, PKMYT1, MAZ, FDFT1, CDKN2C, CEP55, CDC45, CKS1B, GSTK1, H2AZ1, MYBL2, H2AZ2, KNL1, MCM7, TROAP, PLK1, MLF1, CDCA2, FABP3, GINS1, HSPA2, NUF2, UHRF1, UBE2C, KIFC1, TACC3, CCNF, ACOT7, CKS2, TOP2A, MELK, S100A6, DHDDS, CENPL, CDCA4, KIF22, PBK, CENPM, CDC25B, SPC25, RFC3, CDKN2A, SGO2, PCNA, NSD2, ATAD2, RAD21, INCENP, PLK4, CDKN3, RRM2, CDK1, NEIL3, KCNS3, H1-10, SMAGP, VIM, PROSER3, ARHGEF39, AURKB, HMGB2, CLSPN, ACTG1, CENPU, CKAP2, DDX39A, CIP2A, GTSE1, BUB1, LMNB1, SPC24, HMMR, ITGA4, TCF19, ODF2, CHAF1A, CIT, CD69, CALCOCO2, MIS18A, TPX2, NCAPH, CCNA2, TUBA1A, GLUL, RAD18, NUSAP1, TUBA4A, POC1A, KIF20B, CENPA, AKIP1, ORC6, PRDX2, PALM, EZH2, HMGB3, MCUB, CENPW, CENPK, FEN1, KIF23, CENPH, PRC1, BARD1, CCNB1, KIF15, HP1BP3, SHCBP1, DEPDC1B, AURKA, SMC1A, CBFB, TRIM59, GMNN, HMGB1, SSBP3, MNS1, CENPF, CENPE

Column: 12915_2020_947_MOESM4_ESM.xlsx-Monocyte_cluster_11-genes
Caption: Additional file 4. Differentially expressed genes within monocyte clusters only
Genes (15): MGST1, SERPINB10, LYZ, TNFSF13, S100A8, VCAN, TREM1, S100A12, PLBD1, CD163, NFE2, THBS1, SLPI, S100A6, EMP1

Column: 12915_2020_947_MOESM4_ESM.xlsx-Monocyte_cluster_12-genes
Caption: Additional file 4. Differentially expressed genes within monocyte clusters only
Genes (11): HNMT, LRP1, MPEG1, ALDH1A1, S100A10, CKB, THBS1, ABCA6, EMP1, CD4, AHNAK

Column: 12915_2020_947_MOESM4_ESM.xlsx-Monocyte_cluster_18-genes
Caption: Additional file 4. Differentially expressed genes within monocyte clusters only
Genes (97): CDK2AP2, NFAM1, C5AR1, IVNS1ABP, CSF3R, SLPI, RGS2, ITM2B, GPSM3, CARD19, RABAC1, SRGN, LITAF, SUSD3, BTG1, TUT7, S100A6, SELP, PGD, NCF4, LGALS3, RHBDD2, HMGB2, BNIP3L, RNF166, YPEL5, MXD1, ALDH3A1, FOS, VCAN, GTF2A2, XBP1, CD300LB, GYG1, PADI4, S100A8, SOD2, NAPSA, EHD1, RAB24, ARG2, ALDOA, CPNE3, LYZ, IL18, S100A12, S100P, SERPINB10, VNN2, SNX10, MGST1, PRDX5, CLEC4E, TSPO, PLP2, THBS1, NUDT4, DUSP1, RNF149, ALOX5AP, DPYD, S100A5, TALDO1, GLIPR2, CARHSP1, SLC16A3, SYPL1, IGSF6, MMP9, PLBD1, ID2, HCST, CD14, VIM, GNG2, CD44, NFE2, GLIPR1, PGK1, CAPG, ACTN1, ADIPOR1, RGS18, HK3, QPCT, VASP, CDA, JAML, SELL, YPEL3, TAGLN2, TREM1, CERS4, MAPK13, HIF1A, LTB4R, ICAM3

Column: 12915_2020_947_MOESM4_ESM.xlsx-Monocyte_cluster_28-genes
Caption: Additional file 4. Differentially expressed genes within monocyte clusters only
Genes (244): CSK, TIE1, ITGAL, ABI3, NAAA, UCP2, ARL8A, SEPTIN9, CYTH4, MRTFA, MRPS14, RGS10, KIF22, UMAD1, TSR2, SLC3A2, TUBA4A, PTGER4, PLEKHO2, GUCY1B1, UGCG, AKAP13, ATF3, CXCL16, WIPF1, MEF2A, CD8A, PRNP, UQCRC2, CALM2, MYL12A, PTBP3, CD79A, PAM, ATP1B3, LST1, DNAJC2, SH2D3C, DIPK2A, RALA, KLF4, RASA3, CCDC12, ITGA4, ACSL4, PAQR4, UPF2, RALB, MRPS6, STK10, POLR2K, FCER1G, ENSA, TNFSF10, JUP, HMOX1, TBC1D9, SLAMF7, BIN2, SYNGR2, MAP7D3, ADGRE5, CD37, TUBA1A, CEBPB, TRAF3IP3, YWHAH, FYN, TBC1D8, RNF7, TK2, PTPRC, MAP3K1, TTC9C, ITGB1, PRDX1, LIMD2, ST3GAL6, PLEKHO1, LRRFIP1, DBNL, P2RY14, MS4A7, PNRC1, MYD88, TPK1, HYPK, MPP1, ACAA1, DHRS3, NDE1, OSBPL8, AKIRIN2, ARHGDIB, UBC, HES4, CELA1, TCF7L2, NEDD9, MEF2C, ZYX, ARL6IP1, TIFA, INPP5F, RAP1B, FTH1, GPR31, NRN1, IFI30, CHD9, SAMSN1, EGLN3, RIPOR2, FAM89B, SLC44A2, LYN, SNU13, TMEM14C, MAP3K8, MIER1, MAGOH, SIVA1, C4BPA, MYO1G, NDUFS5, UBD, NDUFA12, VTA1, DBI, ALDH2, POU2F2, ENY2, ABCG2, NUB1, MSN, SAMD9L, DCSTAMP, TXNIP, ST6GALNAC2, IFIT3, CYTH1, CEPT1, PLAAT3, MACF1, XAF1, KLF2, OSTC, CHMP4B, CYP4F22, TLR7, CAP1, FABP5, TMC6, DDX5, CYTIP, AIM2, RPS6KA1, MNDA, ITM2C, CYFIP1, PLVAP, MPHOSPH8, PLD4, CD68, CD300H, CORO1B, SUN2, NET1, BIN1, SDC3, PIK3R1, CD53, ETS2, DRAM2, CHCHD7, FLNA, HCLS1, AK3, REL, PDHB, UBE2E2, PTP4A2, PKIB, EVL, RIN3, GBP6, ICAM2, UBE2N, PHF20, SRSF5, SH3KBP1, CX3CR1, NR1H3, STARD7, HPRT1, ACTR3, PFDN6, RAC2, ARHGAP4, FUT8, GPIHBP1, EIF4E1B, SNAP23, GNA15, RASGRP2, DUSP5, NAP1L1, CYSTM1, GNGT2, SELPLG, ISG15, CTNNAL1, HHEX, ANXA6, GBP5, APP, AKR1B1, SLC7A7, CSF1R, ARHGAP15, CMTM3, NMI, CORO1A, LAP3, DNAJC8, NUCKS1, DUSP12, H2AZ1, SMIM10L1, SQSTM1, PTPRCAP, ACP5, NR4A1, FCGRT, CCDC88A, WAS, PEBP1, PSMD14, DEGS1, WARS1, RHOF, MRPL35, SDHC, RHOB

Column: 12915_2020_947_MOESM8_ESM.xlsx-CD3_PRF1_pp0-genes
Caption: and mouse cells often describe challenges in distinguishing cytotoxic lymphocyte subpopulations, with memory αβ CD**8**  Additional file 8. Differentially expressed genes for CD3+PRF1+ cell clusters
Genes (24): CCL3, YWHAQ, CD8A, S100A4, CX3CR1, SCML4, PRDX1, NMNAT3, IFI27, PRF1, CCL5, ANXA2, LGALS3, SERPINB9, NPY, CD7, ID2, ADGRG1, ETNK2, KLRK1, ZNF683, RETREG1, S1PR5, CD5

Column: 12915_2020_947_MOESM8_ESM.xlsx-CD3_PRF1_pp1-genes
Caption: and mouse cells often describe challenges in distinguishing cytotoxic lymphocyte subpopulations, with memory αβ CD**8**  Additional file 8. Differentially expressed genes for CD3+PRF1+ cell clusters
Genes (18): COTL1, CGA, LTB, GLIPR1, GZMK, GZMA, LY6E, SH2D1A, IGFLR1, GZMM, CD27, FUCA1, IDO1, CXCR3, CD2, S100A6, GBP6, FABP5

Column: 12915_2020_947_MOESM8_ESM.xlsx-CD3_PRF1_pp2-genes
Caption: and mouse cells often describe challenges in distinguishing cytotoxic lymphocyte subpopulations, with memory αβ CD**8**  Additional file 8. Differentially expressed genes for CD3+PRF1+ cell clusters
Genes (33): GZMK, LTB, CXCR3, RPL36A-HNRNPH2, RPL5, IL7R, GZMM, RPS12, NPM3, RPS5, RPL6, RPS19, DAPL1, RPL7, RPS20, GPR183, RACK1, RPL8, RPS15A, RPL4, CXCR4, RPS14, CD27, EEF1A1, RPS2, RPL18, RPS7, RPLP0, HSP90AB1, RPS18, COTL1, RPL35, RPS8

Column: 12915_2020_947_MOESM8_ESM.xlsx-CD3_PRF1_pp3-genes
Caption: and mouse cells often describe challenges in distinguishing cytotoxic lymphocyte subpopulations, with memory αβ CD**8**  Additional file 8. Differentially expressed genes for CD3+PRF1+ cell clusters
Genes (52): CD8A, GLIPR1, CCND3, ADGRE5, CST7, GZMA, TUBA1A, GAPDH, CGA, LCP1, CTSW, ARPC3, S100A4, ADGRG1, FLNA, SELPLG, CX3CR1, SDF2L1, NPY, ACTB, LGALS3, IFI27, CD53, CCL5, NMNAT3, CAP1, RAB1A, CCL3, ABI3, PRDX1, ZNF683, S1PR5, KLRK1, ARHGEF3, ATP2A3, PIM1, CD5, NKG7, RETREG1, ANXA2, ACTR3, CALR, ETNK2, PFN1, EZR, ID2, EMP3, CDK2AP2, ALDOA, SERPINB9, CD7, DDIT4

Column: 12915_2020_947_MOESM8_ESM.xlsx-CD3_PRF1_pp4-genes
Caption: and mouse cells often describe challenges in distinguishing cytotoxic lymphocyte subpopulations, with memory αβ CD**8**  Additional file 8. Differentially expressed genes for CD3+PRF1+ cell clusters
Genes (16): LY6E, GZMK, CD4, LTB, GPR183, COTL1, CXCR3, CD27, CXCR4, FYB1, IL7R, GZMM, EOMES, FABP5, FUCA1, DAPL1

Column: 12915_2020_947_MOESM8_ESM.xlsx-CD3_PRF1_pp5-genes
Caption: and mouse cells often describe challenges in distinguishing cytotoxic lymphocyte subpopulations, with memory αβ CD**8**  Additional file 8. Differentially expressed genes for CD3+PRF1+ cell clusters
Genes (37): GLIPR2, TNFSF14, TPT1, IL7R, SH2D1A, PTPMT1, SH2D2A, CAMK4, NCR3, LAG3, SATB1, EPB41, CFAP20, LTB, GNLY, PIK3R1, ZNF706, RPLP0, TSPO, EOMES, KLRB1, RPL36A-HNRNPH2, COTL1, HSP90AB1, CELF1, KLRF1, EMB, GBP6, AQP3, ID2, PDCD4, PCMTD1, XPA, RPS8, TNFSF13B, GZMM, GBP5

Column: 12915_2020_947_MOESM8_ESM.xlsx-CD3_PRF1_pp6-genes
Caption: and mouse cells often describe challenges in distinguishing cytotoxic lymphocyte subpopulations, with memory αβ CD**8**  Additional file 8. Differentially expressed genes for CD3+PRF1+ cell clusters
Genes (26): SERPINB9, KLRB1, ZNF683, ETNK2, RETREG1, CCL5, YWHAQ, ADGRG1, EID1, CD247, PIM1, NMNAT3, IFI27, KLRK1, ANXA2, PRF1, CD7, PRDX1, CCL3, S100A4, CD5, LGALS3, ATP2A3, ID2, NPY, CX3CR1

Column: 12915_2020_947_MOESM8_ESM.xlsx-CD3_PRF1_pp7-genes
Caption: and mouse cells often describe challenges in distinguishing cytotoxic lymphocyte subpopulations, with memory αβ CD**8**  Additional file 8. Differentially expressed genes for CD3+PRF1+ cell clusters
Genes (11): SH2D1A, LITAF, ACTG1, CD7, EOMES, GZMA, COTL1, CARHSP1, CGA, FABP5, GZMK

Column: 12915_2020_947_MOESM8_ESM.xlsx-CD3_PRF1_pp8-genes
Caption: and mouse cells often describe challenges in distinguishing cytotoxic lymphocyte subpopulations, with memory αβ CD**8**  Additional file 8. Differentially expressed genes for CD3+PRF1+ cell clusters
Genes (42): SRGN, PRDX1, ICAM2, ZNF683, CX3CR1, RPS6KA1, S100A4, ATP2A3, CTSW, PRF1, CST7, SCML4, CCL3, CD247, KLRB1, SYNE4, FCER1G, LITAF, RETREG1, ETNK2, PTPN22, PTPN6, NPY, ABI3, IL2RB, BZW2, KLRK1, FGR, GZMA, ID2, ADGRG1, IGF2, CD7, JAK1, S1PR5, RAP1B, SERPINB9, CARHSP1, DDIT4, CCL5, TUBA1A, TIMP1

Column: 12915_2020_947_MOESM9_ESM.xlsx-CD3_PRF1-_pn0-genes
Caption: a distinct transcriptional program that includes genes associated with cytotoxicity (NKG7, CTSW, Additional file **9**)  Additional file 9. Differentially expressed genes for CD3+PRF1− cell clusters
Genes (10): TXNIP, LEF1, SATB1, RGS10, CD27, TCF7, SELL, FKBP5, OXNAD1, CCR7

Column: 12915_2020_947_MOESM9_ESM.xlsx-CD3_PRF1-_pn2-genes
Caption: a distinct transcriptional program that includes genes associated with cytotoxicity (NKG7, CTSW, Additional file **9**)  Additional file 9. Differentially expressed genes for CD3+PRF1− cell clusters
Genes (28): NICOL1, GLIPR1, FABP5, NCR3, S100A10, AQP3, AHNAK, S100A11, S100A6, LGALS3, S100A5, KLF6, ANXA1, ANXA2, JPT1, EMP3, GLIPR2, TEX30, CISH, TSPO, VIM, S100A4, CD40LG, INPP4B, STMN1, ITGB1, LGALS1, CMTM6

Column: 12915_2020_947_MOESM9_ESM.xlsx-CD3_PRF1-_pn3-genes
Caption: a distinct transcriptional program that includes genes associated with cytotoxicity (NKG7, CTSW, Additional file **9**)  Additional file 9. Differentially expressed genes for CD3+PRF1− cell clusters
Genes (15): TRAT1, METTL9, RGS10, PLAAT3, OXNAD1, FKBP5, ADGB, LEF1, CCR7, SATB1, SELL, BZW2, CISH, TXNIP, ARID4B

Column: 12915_2020_947_MOESM9_ESM.xlsx-CD3_PRF1-_pn4-genes
Caption: a distinct transcriptional program that includes genes associated with cytotoxicity (NKG7, CTSW, Additional file **9**)  Additional file 9. Differentially expressed genes for CD3+PRF1− cell clusters
Genes (5): LGALS1, CISH, RPS12, HSP90AB1, SELL

Column: 12915_2020_947_MOESM9_ESM.xlsx-CD3_PRF1-_pn5-genes
Caption: a distinct transcriptional program that includes genes associated with cytotoxicity (NKG7, CTSW, Additional file **9**)  Additional file 9. Differentially expressed genes for CD3+PRF1− cell clusters
Genes (19): PLAAT3, ACOT13, TMC6, TXNIP, LEF1, WARS1, FKBP5, BEX3, CD27, CD7, RGS10, ID3, SELL, CD69, OXNAD1, HCST, CD8A, TRAT1, CCR7

Column: 12915_2020_947_MOESM9_ESM.xlsx-CD3_PRF1-_pn6-genes
Caption: a distinct transcriptional program that includes genes associated with cytotoxicity (NKG7, CTSW, Additional file **9**)  Additional file 9. Differentially expressed genes for CD3+PRF1− cell clusters
Genes (20): CD40LG, SHMT2, COTL1, ZNF683, GLIPR1, CYBA, CXCR3, CTSW, ACTB, GZMM, ALDOA, LGALS1, TSPO, MARCKSL1, ITGB1, NMNAT3, INPP4B, IDO1, IL7R, CD4

Column: 12915_2020_947_MOESM9_ESM.xlsx-CD3_PRF1-_pn7-genes
Caption: a distinct transcriptional program that includes genes associated with cytotoxicity (NKG7, CTSW, Additional file **9**)  Additional file 9. Differentially expressed genes for CD3+PRF1− cell clusters
Genes (6): SELL, ID3, FKBP5, CD27, CXCR4, CCR7

Column: 12915_2020_947_MOESM9_ESM.xlsx-CD3_PRF1-_pn8-genes
Caption: a distinct transcriptional program that includes genes associated with cytotoxicity (NKG7, CTSW, Additional file **9**)  Additional file 9. Differentially expressed genes for CD3+PRF1− cell clusters
Genes (34): AHNAK, NICOL1, FABP5, CD40LG, EMP3, TEX30, MYBL1, SEC13, PKM, GPR183, ATP2A3, CD5, NPM3, S100A4, TNFRSF18, RALGAPA2, SMCO4, S100A11, CIB1, CLINT1, LGALS1, PDCD4, IGFLR1, SRGN, CD69, TNFRSF4, STOM, INPP4B, SYTL3, REEP5, GATA3, PLAAT3, CD82, ACP5

Column: 12915_2020_947_MOESM9_ESM.xlsx-CD3_PRF1-_pn9-genes
Caption: a distinct transcriptional program that includes genes associated with cytotoxicity (NKG7, CTSW, Additional file **9**)  Additional file 9. Differentially expressed genes for CD3+PRF1− cell clusters
Genes (35): AKIRIN2, IL7R, S100A4, CD4, ITM2C, INPP4B, ID2, TESC, CD2, CYBA, GLIPR1, GZMM, CD40LG, CTSC, CXCR3, NPY, TSPO, COTL1, LGALS1, FUCA1, GLIPR2, LGALS3, IGFLR1, CTSW, ZNF683, TPST2, TALDO1, ADGRE5, CELF1, ITGB1, ITGAL, CCL5, CD37, STAMBPL1, IDO1

Column: 12915_2020_947_MOESM9_ESM.xlsx-CD3_PRF1-_pn10-genes
Caption: a distinct transcriptional program that includes genes associated with cytotoxicity (NKG7, CTSW, Additional file **9**)  Additional file 9. Differentially expressed genes for CD3+PRF1− cell clusters
Genes (56): LY6E, ANXA1, SLC11A1, GATA3, CD74, KLF6, RABAC1, GNG2, S100A6, ACTG1, MISP3, CD2, SLC26A3, UCP2, LAP3, HPRT1, CAPG, IFI30, MNDA, ARPC3, JPT1, DBI, S100A10, S100A4, GLIPR1, PDCD4, S100A5, ACTB, ANXA11, SUB1, IGFLR1, SH3BGRL3, CARHSP1, HSPA1A, CAPZA1, MYL6, LGALS1, PPP1R18, EMP3, ITM2C, IFI27, ANXA2, S100A11, DYNLRB1, NICOL1, SELPLG, ITGB1, CAST, SAMHD1, TNIP1, FABP5, PLP2, TNFRSF18, MED28, HLA-DMA, SRGN

Column: 12915_2020_947_MOESM9_ESM.xlsx-CD3_PRF1-_pn12-genes
Caption: a distinct transcriptional program that includes genes associated with cytotoxicity (NKG7, CTSW, Additional file **9**)  Additional file 9. Differentially expressed genes for CD3+PRF1− cell clusters
Genes (74): STK39, CMC1, SLC26A3, RAP1B, GCSH, WIPF1, POU2F2, MYCBP2, MRPS6, H2AZ2, CAPNS1, PLP2, UBE2R2, ITGA4, NPC2, ST3GAL6, RCSD1, WARS1, CARHSP1, S100A11, FABP5, HMGB2, ITM2C, CD27, ANXA1, SYTL3, ITGB2, YPEL3, SPTBN1, CTSC, PTPRCAP, CAPG, MNDA, NKG7, SYPL1, NMNAT3, ANXA4, SAMHD1, ANXA11, CTSW, P2RY10, HCST, CPPED1, IDO1, S100A5, CD74, IER3, SH2D1A, DCTD, TCF7, NAAA, SYNE4, AQP3, GID8, HLA-DMA, FYN, NUCB2, UXT, ACTN1, GPR183, ACTG1, ARPC3, ANXA2, FAM107B, S100A6, LIMD2, CD44, CD200, PRKCQ, UBAC2, CD5, DYNLL1, ID3, TESC

Column: 12915_2020_947_MOESM9_ESM.xlsx-CD3_PRF1-_pn13-genes
Caption: a distinct transcriptional program that includes genes associated with cytotoxicity (NKG7, CTSW, Additional file **9**)  Additional file 9. Differentially expressed genes for CD3+PRF1− cell clusters
Genes (28): RCSD1, GPR183, EHMT2, LGMN, NICOL1, HSPA1A, IL4R, GATA3, PDCD4, RPL13, SMIM3, INPP4B, ATP6V1G1, ZBTB38, TNFRSF18, TRAF3IP3, PKM, SMCO4, IGFLR1, SRGN, SPCS3, LGALS1, MISP3, IL2RA, TMEM50A, F2R, S100A11, EMP3

Column: 12915_2020_947_MOESM9_ESM.xlsx-CD3_PRF1-_pn14-genes
Caption: a distinct transcriptional program that includes genes associated with cytotoxicity (NKG7, CTSW, Additional file **9**)  Additional file 9. Differentially expressed genes for CD3+PRF1− cell clusters
Genes (100): TNFRSF18, ACTG1, LGALS1, SNRPA, DNMT1, ZWINT, CGA, PRF1, TUBB4A, H1-3, CENPK, TUBA1A, GMNN, ARPC3, BATF, TPX2, CDCA7, ACTB, ITGB1, LSM3, CDC25B, MCM5, H2AZ1, SIVA1, CDCA3, PCNA, ANXA2, TCF19, UBE2S, DDX39A, UBE2E3, GZMA, WDR1, ASF1B, ZNF683, REEP4, ARPC2, MCM6, GALK1, H2AX, TYMS, H2AZ2, ACOT7, PSMB6, MCM4, SMC1A, CTSW, SPC25, S100A6, SDF2L1, ATP5IF1, CDKN2C, PEBP1, CBX5, LIG1, MRPS16, RRM2, NRM, RANBP1, BIRC5, FABP5, FEN1, USP1, NKG7, COTL1, HMGB2, UBE2C, TACC3, CENPU, CKS2, TOP2A, H1-10, STMN1, PFN1, S100A4, RRM1, MNDA, S100A11, DHDDS, UCP2, CORT, POC1A, RFC2, CENPP, TRAPPC2B, KLRK1, YWHAQ, CCL5, BLMH, DEK, NUCKS1, HMGB1, ATAD2, LMNB1, STK39, ERCC1, MCM3, SMC4, RFC3, MCM7

Column: 12915_2020_947_MOESM9_ESM.xlsx-CD3_PRF1-_pn15-genes
Caption: a distinct transcriptional program that includes genes associated with cytotoxicity (NKG7, CTSW, Additional file **9**)  Additional file 9. Differentially expressed genes for CD3+PRF1− cell clusters
Genes (42): IFI27, TRIM22, RNF115, GZMM, EHD1, SLC26A3, LGALS3BP, PSMB9, TAPBPL, IRF1, CD2, SHISA5, LAP3, SAMD9, IDO1, PSME2, TNFSF10, DOCK10, CD74, PSME1, LGALS1, CNDP2, EPSTI1, GBP5, GBP6, MNDA, STAT1, ATG3, RAPGEF6, DBI, UBD, NMI, IFI35, ISG20, NUCB2, ZNFX1, PSMB10, TNFSF13B, TESC, WARS1, NUB1, SAMD9L

Column: 12915_2020_947_MOESM9_ESM.xlsx-CD3_PRF1-_pn16-genes
Caption: a distinct transcriptional program that includes genes associated with cytotoxicity (NKG7, CTSW, Additional file **9**)  Additional file 9. Differentially expressed genes for CD3+PRF1− cell clusters
Genes (81): NICOL1, S1PR1, CD247, IGFLR1, ANXA2, GATA3, ITGB1, SAMSN1, KLRB1, GLIPR1, TPI1, ATP2A3, ASF1A, CYBA, IL7R, UCP2, S100A11, CTSW, CD82, PLP2, SSU72, SH3BGRL3, TPST2, UBE2V2, CTSC, SELPLG, CCL5, ATP5F1D, ELF1, ID3, TNFRSF18, EMP3, CCDC32, SPCS3, IQGAP1, PTP4A2, ATP6V1G1, RBL2, CAST, NCR3, VIM, S100A5, SUB1, EZR, KLRK1, SEC13, DEK, CIB1, PVRIG, MARCKSL1, LCP2, HNRNPR, LGALS1, S100A4, AHNAK, PPP2CA, PTPN6, CD63, MICU2, S100A6, IQCC, CARD19, ID2, GLIPR2, CARHSP1, ADCK2, INPP4B, ZBTB38, LRRFIP1, GPR183, TAGLN2, SRGN, ZNF683, SARAF, TRAM1, TOR1AIP1, CALM2, LGALS3, RAB2A, TSC22D3, HSPA1A
